Gene lists read by software from the paper's tables and supplementary files (Rummagene). Names were converted to human gene symbols, whatever the organism studied; row order is not kept.

Genes (323): SYCP2 ARHGAP6 MCM3 CDK11B TBL2 IFNAR1 RPS8 DYNC1I2 EIF4A2 MAP1S HAP1 PABPC1L BRIX1 CDON SWT1 ACTN2 SURF4 LMAN1 KRR1 UTP18 RBMXL2 DUS2 RB1 UTP6 HNRNPD G3BP1 RPN1 RBM47 UIMC1 SMC2 DNAJA3 PANK4 HK1 FHOD1 WDR3 NFATC3 TOMM34 ATP2A2 TNPO2 TTC21A MACROH2A1 MAP2 ACOT9 CCAR2 DEF8 DARS2 CEP170 CTNND2 OSMR CCDC150 TMEM132A YTHDC2 FECH PCDHA1 PBX3 DOCK9 SNRNP200 FANCA TUBB1 RPS6KA1 LRRC59 SLC25A5 DHX9 USP39 ERCC6 ZNF185 NFS1 TPO ACOXL YY1 PTPN4 UBA52 HNRNPA3 RPS5 PDCD11 FOXRED2 NEB ATP5F1C HSPA1B TYK2 ARPC1B DGKH CPS1 MTREX RUVBL1 ZBTB22 TRMT10C SCUBE2 SFN G3BP2 LTBP3 DDX54 METTL16 RERE LIMCH1 EIF3L RGS3 RPS13 CCDC88B COPB2 NT5DC2 ANKRD44 DDOST DDX50 ALPK1 CLIC6 KRIT1 DDX5 SECISBP2L LBR MPHOSPH9 DOCK7 CCDC77 ANKIB1 TACC1 DAB2IP SMG6 RREB1 TTK OTOF RPRD1A HFM1 COP1 RABGAP1L DDX17 LIMA1 TRAPPC10 SCAI HNRNPUL1 ELP3 PNPT1 SLC12A1 CSTF3 CEP112 RARS1 HNRNPA0 ACLY THNSL2 MCM5 PLCB4 TBC1D1 VDAC3 ABCF1 TMEM43 SLC16A3 DDB1 LRPPRC ADAR APPBP2 ECHDC3 DIXDC1 SAFB2 BCLAF1 INTU POTEE MOGS BUB1B NOL6 SEC14L1 NSD2 ACSL3 TEKT4 ZNF33B SLC25A6 TUFT1 CFAP43 PCMTD2 RPL27 PBRM1 TLE6 DDX60 DSE SEC22B THOC5 RPF2 LMNB2 GTF2I POTEF GLS MAP3K15 CYP51A1 RPL13 MATK TOMM70 MST1R RPL19 RFFL EDC3 PSIP1 CEP152 SRPRA GOLGA8Q CTNNA1 H4C1 PLOD1 CAND1 NOP2 RASA2 TNS2 PFKM GTF2IRD1 DAZAP1 RPL15 SMARCB1 RPL7 PRPF3 ELAVL1 MAGI1 PBX1 ITGB4 KDM3B BCORL1 DDX60L METTL3 SESTD1 TBC1D9B COPE PTPRC ENPP7 PSMD3 ETF1 CEP55 RPGRIP1L ZNF112 SKP1 CDC42BPA NCBP1 NSA2 MLKL FBL HCFC1 TWF1 GNA12 ELAVL2 IGF1R HEG1 SKIL DDX27 FASTKD3 POLDIP2 ERBIN LRRC36 DRC1 IDH2 ACAD9 PRDM16 RPL8 HELLS PABPC4 CCDC85C GTF3C1 MYH6 SYNM TNKS SIRPB1 ABCD3 TK2 EPHA10 ATP6V1B1 RPS24 PABPC3 FHAD1 TRIM17 CHL1 SGO2 AP4M1 ATP6V0A1 FARSB CBARP GALNT2 MADD MED12 PPP4R4 IL33R KIF5C RPN2 ZC3H7A COLGALT1 CDH17 CEP63 AGPS ATP5MF-PTCD1 TEKT5 ELAVL3 RPL3 PPP6R3 RAB27A XRCC6 SLC3A2 TRIM16 TUBB4A THAP3 UBE2I PCSK6 EIF4A1 DHX30 TUBB ADAP2 NOP58 GOLGA3 PLS1 RPL11 RPL6 NELFA CALR HEATR1 RPL24 RC3H2 HNRNPDL UBXN6 TUBA1B RAN SERPINH1 NRXN1 OXNAD1 SNRNP70 VDAC2 ZNF582 BAZ1B MCM2 SLC22A1 HSPA8 WWC2
Column: 41467_2023_38572_MOESM3_ESM.xlsx-Figure_8-Unnamed_1

Genes (491): GREB1 MYH3 NELFE ROBO2 RACK1 ZNF347 ATP9B NFRKB RAPGEF2 PRDM16 MBD5 KIF13B PATJ STK32B RNPS1 TESPA1 EARS2 CBX8 FAM13A KCTD10 HMGB1 MAP2 PANK2 PRKN KRT6B MED12 KIF22 KLHL24 BTNL2 GMFG MDM4 MYO9B ZNF845 PPFIA3 MBP TRIM17 GATAD2B PLB1 DOHH PLS1 CD200 ANKRD44 CLSTN3 ICE2 MPP1 UBA52 APPBP2 MMP28 LUC7L2 UBE2Q1 MSH5 TBC1D4 EMG1 ARHGAP21 RBM33 SHROOM2 TBC1D14 IBTK FBXO9 HMGN5 GLI2 VARS1 BBS9 SLC22A25 CGRRF1 SERPINI1 DBN1 KRT18 ILF3 KIF21A COL14A1 XPO5 MCCC1 RBL1 UACA ECHDC3 TCP11L1 ATP5PD OCEL1 BAZ2B FUBP1 KIF20B TRIP13 SSX2IP NT5DC2 ABCF1 PHGDH HNRNPK ZNF350 AP4M1 RPS5 ATP8B3 PRSS37 DENND2B DIAPH1 STIL RGPD3 ZNF518B ATOSA GPCPD1 DAB2IP PARG CFAP20DC GRID2 PUF60 CEP170 USP48 SYT16 MAGI2 SDF2L1 RBMXL2 DOCK7 ATP2B1 BORA BCOR PDIA4 ZNF233 PIK3C2G PHF3 TUBA1C SMC2 RPL3 LRRC9 TMEM67 GNS STAT1 ANK2 MUC4 ZNF48 MTHFD1L ARHGAP22 FBF1 MAST1 ITGB4 CCZ1B SLC22A1 F13A1 TUBA3C PCNX4 U2SURP PHF20 ARHGAP12 NACC1 KRT24 SLMAP IKBKB SEH1L IFT70A CDC42BPA GOLGB1 MYL5 SYNJ1 HSP90B1 CSNK1A1 UQCRC2 TRIM29 TFIP11 LOXHD1 ARHGAP28 INIP MCM3 TSLIG3B HAP1 TNPO2 RET EXOSC7 ACSM2B GFPT1 RPL8 CFAP221 ATP5F1D TARDBP RABGAP1L ADAD1 CDON ACAD9 CHCHD3 MAGI1 NGEF CCDC110 RERE ZNF121 CPA5 DRC1 SMG9 SCN1A HEG1 USP28 GOLM1 CEP95 TMEM132A PLXNB2 DOCK9 SFI1 AKAP10 CCDC57 NFASC CYFIP2 SMIM29 SLTM ANKRD12 PPIP5K1 TMEM131 PPP6R1 SYTL2 MEI1 PML CCDC18 ERO1A ALPK1 GALNT2 PLCG2 CUL4B DHX9 ARID4A CHD4 WDR43 STAG2 ITGB7 MYH7B TCF3 FANCA RBBP8 USP13 APBA1 MIS18BP1 SGSM2 PROX1 LMNA ZNF638 TACC1 ZBTB11 IPO11 ARHGAP27 CDKL5 PANK3 SWT1 TGFBI DKC1 GPR150 ITIH1 TEKT5 CSF1 INPP4B RAD54L GIT1 PPP1R3A BOP1 HEATR1 RPSA HNRNPUL1 CTNNA3 EIF1AD TTC21A MDH2 MARK1 TNS3 PCDH7 PRMT1 CACNG8 TKT BUB3 DDB1 VRK3 PTK7 CCDC88A BBS2 CARD6 ZNF780B ZSCAN9 IPO5 MTO1 RNF10 COBLL1 SEC14L3 RANBP10 KRT76 KRT6C ARHGAP25 NCKAP5 ELAVL2 ODF2L PTCH1 FURIN OSMR KCNIP1 EPB41L3 APLP1 NINL CAPN14 CEP128 MCF2L CALCOCO2 RRBP1 IAH1 DYNC1LI1 WDR19 CCDC141 SYCP2 GALNT10 TJP3 POLK SSC5D HELLS DLG2 GNPTAB NEB SPAG5 CDR2 APPL2 SSBP1 WIZ YTHDC2 SECISBP2 ANKRD6 VPS8 SOS2 PA2G4 CALR SAAL1 POLR3D TOMM34 CACNB4 ANKIB1 MPRIP MPHOSPH9 NRP1 PDIA6 CCER1 PDHA1 TACC2 SNX25 OLR1 ZNF221 DDX60 TCF4 PDCD6 MYO18A ZC3H18 SYBU EMC2 RPL23A DEUP1 TUT4 AHI1 SYNPO2 DDX59 SCUBE2 NT5C1A RTN3 ATL3 KIFBP UEVLD CLUH PBX1 MYL6 ADGRA3 SETDB1 DAB2 PPP2R1A TBC1D2B CSTF1 CEP350 TAF1 PRPF31 RPL4 CPA1 CEP152 ACCSL FAM228B PDE4DIP VRTN SKIC2 DNMT1 KHNYN CTNNA2 SERPINB11 CHL1 KDM5C SLC6A15 MYOM1 PPP1CC EML2 PDLIM7 KLC3 AMER3 CFAP54 RGS3 DSE STK31 BRSK2 METTL14 RXRB ADCY3 CARD8 DZIP3 TDP1 NSD2 PCDHA1 IGFBP6 CCDC80 TOGARAM1 WASHC4 HNRNPM COL3A1 MFN2 DARS2 SCMH1 LPIN1 NPHP4 LDHAL6A CFAP69 TRAF2 VIL1 FARP1 MAP3K9 ZNF789 DENND2A S100A9 CPED1 DLC1 CTNND2 NLRP2 WDR7 UGT2B4 PBRM1 MX2 ANKMY1 RBM12 KANK4 SCN3A AOPEP AFF4 ABCA8 COPE HSP90AB1 USP15 ARHGAP5 CALML4 TUFT1 CNGB1 PTK2 SART3 TUT1 MYL2 PDE4B CLPB TUBB1 BRD8 PYGB MCM2 RUBCN LRRC36 RPGRIP1L LRCH3 PPP2R5C HSPA8 SCAI THBS1 FRMPD2 GOLGA3 TBC1D9B GSE1 AZI2 TRAPPC10 RAD54B ZNF532 LUC7L3 GATM NIPSNAP2 FILIP1L ALDH1L2 ARHGAP31 PIK3C2B TMCC3 OSBPL5 TRPM3 PLXND1 ELAVL1 CCNT2 CCT8 DLG4 ARID1B PANK4 STK26 RAB27A ZNF280D SLC4A2 CHD3 HM13 RNF19A
Column: 41467_2023_38572_MOESM3_ESM.xlsx-Figure_8-Unnamed_2; 41467_2023_38572_MOESM3_ESM.xlsx-Figure_8-Unnamed_4; 41467_2023_38572_MOESM3_ESM.xlsx-Figure_8-Unnamed_9

Genes (213): HSPA8 IPO5 AIFM2 ADGRA3 ZNF844 HEG1 GATAD2B IFT74 PANK3 EML1 CIRBP G3BP2 COPB2 TYK2 ATP5F1C METAP1 YWHAQ ATP5PD MAX SLC38A10 PPL OXR1 MATK VCP SARDH TNS2 TUFT1 CEP170 MCM5 ACIN1 ATP8A1 PSD3 POT1 PRRC2B ITGB4 SLC16A3 FANCA CEP350 TRIM17 PIK3R6 SATB1 TWF1 NEB DOHH ERBIN KRIT1 MYO1D STPG2 PBX3 PARP1 SWT1 EIF3G HNRNPK SUGP2 CHD1 UQCRC2 DIS3 ORC2 ACTBL2 ADAP2 CEP120 DUS2 ABCD3 OGDH TUT1 FARP1 SLC12A1 SCAI CTTNBP2 AOPEP ANK2 RABGAP1L HORMAD2 RANBP10 KIF6 FHOD1 SEC22B PARG CPEB2 EIF4A2 BCORL1 TRIP13 DPM1 SPAG16 DCAF5 XPO5 ECHDC3 ZBTB22 MASP1 RASA2 CCDC9B ANKRD36 MARK1 ABCF2 SEMA3B INTU KCNT2 PLCB4 EDC3 TRIM29 ATXN1L ABCA5 HAP1 GTF3C1 RPL23 CYP51A1 DDX3X HNRNPH2 ZNF121 CNOT6L SRP14 SRPRB EMG1 MYO18A KRT23 RPL31 STOML2 GALNT2 PDIA4 RB1 SMC2 SMARCA2 EPHB1 PIK3C2B FHAD1 FILIP1L THAP3 RAP1A MYO6 CARD8 CDON SEC14L1 NUP107 BMAL1 KIF20B CHD3 OSMR MX2 RDH11 DYNC1I2 GOLM1 SKIL SOS2 HNRNPH3 H1-2 MOGS ERH TTF2 BCLAF1 SMARCD2 LIG3 WIZ FAAP100 SLC6A15 PCDHA1 MTMR10 ETF1 RPS6KA2 ZNF616 FNIP2 HSPA1B PRPF3 CLTCL1 LEF1 KLHL22 FXR1 FES NUCLEOLIN TACC1 KLC3 RECQL5 CASP12 CRYBG2 PITPNM1 RBM3 NSA2 RPL15 AMER3 FANK1 WWC2 MCM2 ZNF839 COLGALT1 SLC3A2 KIFBP TTK EFTUD2 LAMA4 ELP3 MMS19 DDX17 GRM3 CYFIP2 PABPC4 COL12A1 POLDIP2 IDH2 TCP10L TUFM CAPZA1 CCDC77 NONO PEX5 PJA1 AMOTL1 APC2 SCMH1 UTP18 ABCA8 SNX17 LRRIQ1 CALCOCO1 ZMYM4
Column: 41467_2023_38572_MOESM3_ESM.xlsx-Figure_8-Unnamed_5

Genes (376): EXOC2 NCAPH SUB1 RAPGEF1 CPT2 LRRC47 HERC3 FANCA KIAA1217 CLMN UBTF DEK DPP8 TOMM22 DISC1 SHISA7 BLTP3B CD74 COPE DNAAF1 SF3A3 HSD17B10 ACTR2 ELP1 VARS1 MAP4K4 MTREX ACVR1C TRAPPC14 KDM3B SEC61A1 EFR3B HMGN5 GARIN5A AK3 CKAP5 SAMM50 CDHR3 ANAPC1 ZCCHC7 PGM3 POLD1 STRAP KIF20A TRIM32 STXBP3 GALNT7 RALGPS2 CDK18 CBFA2T3 NDUFAF7 TCF12 USP48 WDR97 NELFE FPGT PLEC PHF14 PPFIA1 JAK3 KDM5C ZNF562 POLR2B CPA5 SYTL2 GLB1L3 TEX10 RRP12 CPSF6 ERBIN SYT1 ANAPC7 NCBP1 EPS8L3 SRP72 POLR2C CYP2C19 CLIP1 ENPP3 ARHGAP12 ZNF461 ALDH1L1 ACAP1 ZMPSTE24 ATOSA SYNE1 STOX2 LOXL2 ZNF571 HEXB ABCA10 SPOPL ANKRD18A SHOC2 FGFRL1 C1QBP TRPS1 PLXNB2 RFC5 PATJ MYO1B USP45 TMCO1 NME3 ANK1 ANXA2 USP42 VPS35L MTMR10 POLG DIS3L2 BAG6 WDR81 RGSL1 SEC23B BRD7 PI4KA KSR1 SLC25A13 B4GALNT1 ESYT1 AOPEP SYNM NEK7 TUBG1 NECTIN3 NAV1 PAPLN AP2M1 BTBD7 H3C15 POTEI NAE1 ZNF618 ASB18 CFAP44 TMEM97 EGFR TSHZ1 NR1H2 CLIP4 CSTF3 TTC3 PAQR6 MYO15B GFAP MED12L COL16A1 SCRIB ZNF250 GGH ABCA7 PTBP2 HERC2 LRRC37B SRSF4 GHDC MYBBP1A ANKS3 NOD2 DENND2B HEATR5A RERE CLSTN3 EXOC3L1 EMSY GUCY1A2 DNM2 PXDN CRTAM KPNA6 SNX16 AARSD1 EPN2 SF3B3 NRP1 SPHKAP KANSL3 TRAF3IP3 SMAD3 NRDE2 KIF21A GLYR1 HERC6 XPNPEP1 ZNF546 PDYN STIM1 FIGNL1 ARID1B CYC1 EIF3G SDAD1 COL11A2 NBPF8 HLA-DPA1 NOL6 NCOA5 SNX25 GAS7 TCF25 SERPINB5 CPVL CNTNAP2 RPLP0 CEP104 ZNF705G SNX11 NUP85 TMPO CPT1A M6PR PDGFRA NOC4L INTS3 PROC POGZ GTF3C1 BMP1 FLT1 ATP10D WDR6 GAK KDM1B USP39 RABGAP1L ABCC6 ZBTB38 DLG4 TSLIG3A SCN8A USP32 IPO8 MTHFR SPRTN KBTBD8 MIMS1 PRG4 A2M EPRS1 BCO2 CACNG8 TLL2 SLFN11 SLC4A1AP NBEAL2 HEATR1 PEAK1 PI4KB RABEP1 TRPM1 MAP2 INPP5J MEI4 PCCB EPHA10 UBXN2B PBX2 RPAP1 CORO1C UNC45A GCDH CALCOCO2 SMAD2 CCM2 ZNF365 PGAM1 LAMA4 MAPDA TBK1 DUS3L TMEM161B FKBP11 TATDN1 CPSF2 GLP2R GSPT1 EIF4B ST7 APOO AMER3 SPTBN1 WDR43 TLL1 RNF31 KHSRP TF SPATA46 ZNF185 FAM221B VWDE INO80 CHID1 ACTN1 SECISBP2L STAT2 DHCR24 NAPB ITGA6 AMPD2 SIRPA WDR70 BOP1 C3 MTO1 APBB1IP RPL38 AIPL1 TNFAIP2 C21orf91 MN1 ZNF529 ATP6V1B2 LAMP1 NOMO3 CYLD STXBP5 MAP4 BRIX1 FANCC NAB1 GANC ZNF263 SSRP1 RANBP3 SART3 RSL1D1 TAS2R10 INTS10 TMX3 PCDH17 PC LMO7 TRPM8 ZNF175 EXOC5 MRPS30 U2AF2 LAMA3 CYFIP2 TOMM40 TICRR PHLDB1 TANC2 LTBP1 STAP2 NEURL4 KCTD9 ACIN1 COL14A1 TPST2 VPS50 PNMA6A TRIM21 CEP170 ABHD4 EPHA6 CCDC141 ELAPOR1 PLXNB3 WASHC2C CCAR2 LARP1 CEP95 ACTN2 GSTM1 NDEL1 ZRANB3 STT3A PPP2CA SNRPB2 KDELR2 MBTPS1 NME8 CDKL5 SCMH1
Column: 41467_2023_38572_MOESM3_ESM.xlsx-Figure_8-Unnamed_7

Genes (376): PRDM2 CFAP221 PLCL1 PSMC6 PLXNB3 NLE1 SEC16A CALCOCO2 NFASC MYH14 CTNND1 GRWD1 ASPSCR1 ADAMTS19 CADPS CPT1A TCP11 KLHL42 CNOT2 LRPPRC CDC23 THAP7 PLA2G4F MCM3 SUB1 PCDHGB6 DSG2 GRHL1 IGHMBP2 SEMA7A PUSL1 RFC4 CENPE WDR19 ALPK1 CRISPLD2 ADAD1 SCUBE2 POTEI RUBCNL KLK4 CEP192 CFTR RPF2 LOXHD1 ATP2A1 MTMR7 ZCCHC7 PUM2 FIGNL1 TRIM69 VARS2 PRPF40A DDX46 PPIP5K1 MFN2 DGKA ZNF827 LTBP1 PTPRF C3 PTPRE TMEM143 DNAAF8 EPHB1 CACNA2D4 EDRF1 ICOSLG KMT2E RCC1 FOXP2 MAPK15 AMACR SSBP4 WWP2 ANKRD16 DNAJA2 PSMD2 RHOT2 IMPG1 TICRR TMEM33 PI4K2A PDE2A OGDH ANKDD1A COL14A1 HDAC5 FAM120A STIM1 ASPH PRDM6 E2F5 LOC102724197 BRSK1 NINL KIAA2013 CCNA2 DGKH RAPH1 SUGP2 ANGPT2 CCDC39 KDM1A HAX1 SMARCC2 SMARCD2 TNRC6C ZSCAN26 YBX2 CACNB4 RBBP4 CPD CCDC88A NUP133 USP6 UTP18 RFX4 LTBP3 ACVR1B FAM149A ZCCHC8 RBBP8 TROAP NUP88 ZNF302 NEFM ETFA DHCR24 STK11IP KLHL5 RTN4 RPLP0 GGNBP2 MSH2 TDO2 SCN8A CDC27 PCDH18 EXO5 DNAJA1 MIS18BP1 PLD1 ITGA5 CD22 CCNYL1 RSL1D1 PRR19 NUP107 TRIP11 RAB11FIP4 POGZ ACRBP UNC13B ITGA7 FAF2 FLII PDS5A FAM135A RBM25 INTS8 HERC4 EVL ALOX5AP TLE3 SMARCC1 ZNF81 IL1RAP CCDC150 SNX19 EMC1 PPFIA4 TRIM21 EXOSC10 DPY19L4 ARHGAP42 PCYOX1 TLN2 CDK5RAP2 POTEJ SLFN13 COPS8 MAU2 PTPRS NCAPD2 ANK2 TLE2 DIAPH1 AP1M1 SLC41A2 USP54 PPIP5K2 BBS1 SLC38A8 USP5 GALNT1 MYO19 HEATR5A H2AZ2 ATP6V1A ACACB NUAK1 TBC1D30 P3H1 WDR43 FCGR3A PHF8 TMEM131 MAPT RAF1 POLM SUN1 CHL1 UTP15 CACNG8 NOC4L OPTN RABGAP1 USP51 TAOK1 DDX60 GABRB1 NUP85 WNK2 CAND2 PPP1R15A DGKB SYTL2 IFT172 HTATSF1 ALDH3A2 GTPBP4 MDC1 ANXA6 SMARCAL1 H3-3A CAPN3 TMPO CFL2 MCF2L PLCB1 RECQL5 INTS7 ELSPBP1 ITGA4 BAG2 CLIP4 GRIA2 ATP2A3 ZNF529 U2AF2 WDR49 MYO10 IFT38 PRR14L CFAP43 QKI COBLL1 ZNF607 DIP2C DZIP3 MAP4 DLAT GCC2 PTK2 CYP20A1 KIF20B ORC4 SP100 GOLGA1 DUS3L ITGB4 CCT4 PXDN PPP2R1A GALNT2 PIGN GTF3C4 KIDINS220 PABPC1 NRDE2 APEX1 TBC1D1 BID SEC14L1 P4HA2 SLC9B2 BCS1L FOXN3 ZNF235 CCDC73 PER1 UBR1 PLA2G6 AIFM3 BPTF KDM6A CAPN8 CCAR2 SEC14L5 MVP PCDHGC3 MEN1 ZFYVE19 GRIPAP1 CHTF18 PBRM1 TRPM3 ZNF181 CAST TBCD CFAP65 ZNF839 TBCEL ZNF846 PCDHGC4 SPARCL1 PBX1 ZNF569 AHSA1 EFHB ADAMTS13 RNH1 RAB3GAP2 CORO7-PAM16 RPS24 CNN2 ANKRD36 MADD CARF TXNDC11 APPL1 EIF3CL OSBPL9 PLCB2 HLCS APBB2 ARMC1 APC PARP12 ITSN1 BOP1 UBR3 SF3A3 CHD3 ZC3H7A PARP10 PPP4R1 FBF1 RSBN1L ARHGAP45 PGM3 SSC5D E2F7 NTN4 INPP5F ANK1 TP53BP1 SPRED3 NBPF1 EMSY PLEKHG7 KRT13 WNK1 ASXL1 EHBP1L1 ENPP2 ADAMTSL1 GINM1 CIAO3 PTPRC INTS2 PPP2R1B AP1B1 ERBIN PIK3C2A
Column: 41467_2023_38572_MOESM3_ESM.xlsx-Figure_8-Unnamed_8

Paper: PMC10195817
